Paper: PMC2330155
Gene lists read by software from the paper's tables and supplementary files (Rummagene). Names were converted to human gene symbols, whatever the organism studied; row order is not kept.

Column: 1471-2164-9-174-S5.xls-Sheet1-Unnamed_1
Caption: genes previously reported. We included 8 independent large-scale screenings of human antisense transcripts/nested genes [9,13,27,29,30,**5**]  Additional file 5Literature overview of human overlapping genes. The numbering for the literature references refers to Additional file 6  Click here for file
Genes (488): ACIN1, ACOT11, ACOT8, ACTR6, ADCK5, AGBL4, AHRR, AIMP2, AKAP8, AKT3, ALDH1A2, ALDH6A1, ANGPTL1, ANKHD1-EIF4EBP3, ANO7, ANTKMT, APC2, APPL1, ARG1, ARHGAP6, ARHGEF39, ASB16, ASTE1, ASTN2, ATF5, ATG4D, ATP1B1, ATP2A1, ATP6V0A4, B3GAT2, B3GNT5, BAIAP2, BAIAP3, BANP, BCAS4, BCCIP, BCL2L12, BIN3, BMP8B, BRF2, BSCL2, C11orf16, C11orf21, C20orf144, CABP7, CACNB4, CADPS2, CAPN12, CAPN3, CARM1, CASK, CASKIN1, CCND1, CCNE2, CCNK, CCZ1, CD72, CD8B, CD96, CDC42SE1, CDC73, CEMIP, CEP44, CFAP263, CFAP61, CFL1, CGREF1, CHAD, CHAT, CHEK2, CHML, CHMP1B, CHMP4A, CHPT1, CHRM5, CHRNA3, CHRNE, CHTF18, CIDEB, CIITA, CIRBP, CMC2, CNOT3, COG1, COG5, COL10A1, COL9A3, COPA, COPG2, COQ6, CORO7, COX11, CPA5, CPNE1, CRIPTO, CRMP1, CRYBG3, CSTF2T, CTNNA2, CTRL, CXCR5, DAGLA, DALRD3, DCDC2, DDX28, DEAF1, DEDD, DENND1C, DHFR, DHPS, DMTF1, DNAH11, DNAH3, DNAJB7, DNAJC24, DNAJC7, DNASE1L1, DND1, DNMT3A, DRC4, DRG2, DTX3L, E2F5, ECE2, EEF2KMT, EFNA4, EIF3G, EIF3M, EIF4G2, EMG1, ENPP3, EPHX1, ERAP1, ESRRA, EXOC2, FAM120A, FAM13B, FAM13C, FANCA, FANCD2, FBXL13, FBXO2, FCGR1A, FDPS, FGL2, FLRT1, FMNL3, FMO1, FTH1, FYCO1, GABPA, GALNT4, GBA2, GCC2, GCN1, GFM1, GFM2, GFOD1, GJC1, GLIPR1, GLT8D1, GNL1, GOLPH3, GON7, GPR21, GPR62, GRIK1, GRIN3B, GTF2F2, GTF3A, GTF3C4, H2BC12L, H4C9, HABP2, HABP4, HAS3, HERC3, HIGD1B, HNRNPAB, HNRNPH3, HOXA3, HOXA6, HOXC5, HPCA, HSD17B1, HTRA2, HYAL3, HYLS1, IAPP, IDUA, IFNGR2, IL18BP, IL21R, ILK, IMMP2L, IQGAP2, IRAG2, ITGAE, JKAMP, JTB, KAT5, KCNJ13, KCNJ5, KDELR2, KHNYN, KIAA1549, KIF20A, KLC1, KLF3, KLHL2, KLRC4, KMO, KPNA4, KRT10, KRT31, L3MBTL2, LENG8, LEPR, LHCGR, LIMS2, LIN7B, LNX1, LRCH2, LRIG1, LRP2BP, LRRC19, LRRC59, LRRC70, LRRTM2, LRRTM3, LRTM1, LY86, MAB21L2, MACROH2A1, MAK16, MAP3K20, MATCAP2, MAZ, MBNL2, MCCD1, MCOLN1, MCPH1, MEA1, MED12L, MEST, METTL3, METTL9, MFAP4, MICALL1, MIF, MKRN2, MLST8, MLX, MOB3B, MR1, MRGBP, MRM3, MROH8, MRPL43, MRPL49, MRPS12, MRPS2, MRPS7, MSH6, MTG1, MTOR, MUC15, MYH11, MYH7B, MYL5, MYO1E, N4BP2L1, NAB2, NBEA, NCR3, NDUFA1, NF1, NHLH2, NNAT, NOS3, NOX5, NPRL2, NPRL3, NPSR1, NPY1R, NT5C, NTAN1, NTMT1, NUDT5, NUDT6, NUP62, OBSCN, OGG1, ORMDL2, OTUD4, OVOL3, PAIP2, PAPOLB, PAX3, PC, PCBD2, PDIA6, PEX13, PGS1, PHKG1, PI4KA, PIGC, PIGF, PIGH, PIP5K1B, PITPNB, PKD2L2, PKMYT1, PLGLB1, PLPP1, PLSCR3, PLTP, PMPCB, POLG, POLR2B, POLR2C, POLR2I, POLR3K, POM121, POMT1, PPIL1, PPIL2, PPM1E, PPP1CA, PPP2R5B, PPP3R2, PPP4R2, PPP6R2, PRDM5, PREB, PRKCZ, PRKN, PSMD1, PSORS1C1, PTGDR2, PUSL1, PWP2, RAB37, RAB3GAP1, RAB5IF, RABGAP1L, RAD1, RAD17, RAD54B, RAG2, RALGPS1, RANGRF, RASSF4, RB1, RBBP4, RBM15B, RBM8A, REC8, RELL2, REXO4, RFXANK, RGPD8, RNASE4, RNF39, RPA4, RPL35A, RS1, RSPH14, RUNDC3B, RUNX1, S100G, SARM1, SDR39U1, SERHL2, SGCA, SHMT2, SIAE, SKIC2, SLAMF8, SLC20A2, SLC25A15, SLC2A4RG, SLC3A1, SLC5A2, SLC5A3, SLC67A1, SLF2, SMARCB1, SNCAIP, SNN, SNRPN, SOX15, SPAG8, SPATA1, SPATA33, SPATA6L, SPOUT1, SPTBN1, SQSTM1, SSB, STAG3, STARD5, STARD7, STH, STRN3, STRN4, STUB1, STX18, SUMO4, SUN2, SUPT7L, SYN1, SYN2, SYN3, SZT2, TASOR, TATDN1, TBCD, TBX5, TCFL5, TCP1, TEX13A, TFB1M, TG, THAP3, THRA, THTPA, TIMM8A, TIMM8B, TIMM9, TK2, TMC6, TMCO6, TMEM132A, TMEM176B, TMOD1, TMPRSS9, TNFAIP1, TNFRSF10B, TNFRSF6B, TNXB, TOE1, TOR2A, TPR, TPSG1, TRAP1, TRAPPC8, TRIM52, TRIP6, TRNT1, TSACC, TSC2, TSPAN16, TSPYL6, TUBA4A, TXNDC12, TXNRD2, UBA1, UBAC2, UBAP1, UBFD1, UBOX5, UCN, UNC79, VAMP1, VEPH1, VRK2, VTI1B, WDR3, WFDC13, WFDC9, WHR1, WIPI1, WNK1, YAP1, YARS2, YPEL1, ZACN, ZDHHC12, ZFP64, ZFPL1, ZIM2, ZNF3, ZNF493, ZNF571, ZNF7, ZNHIT3, ZP3

Column: 1471-2164-9-174-S5.xls-Sheet1-Unnamed_3
Genes (515): A2M, ABCB1, ABCC10, ABHD1, ACACA, ACAT2, ACIN1, ACSM3, ACTN4, ACTR2, ACYP2, ADGRA2, ADRB1, AFAP1, AGPAT1, AGPAT4, AKAP8L, ALG1, AMELX, ANG, ANGPT2, ANGPTL2, ANGPTL7, ANKHD1, ANLN, ANO3, AP1G2, AP2A1, AP4S1, APAF1, AQP4, ARG2, ARHGAP9, ARMC7, ARRDC1, ASB14, ASB6, ATF5, ATG9B, ATP2C1, ATP5PF, ATP6V1C2, AUP1, AVEN, B3GALT2, B4GALNT1, BABAM2, BACE2, BAIAP3, BANF1, BBOF1, BECN1, BEST1, BLCAP, C19orf25, C1QBP, C1orf105, C22orf23, CACNA1H, CACNA2D3, CAMK1, CAMK2N2, CAPNS2, CAPS2, CATSPER3, CCDC175, CCT3, CDC123, CDC14B, CDC23, CDH12, CDK4, CDKL5, CDKN2A, CDSN, CENPN, CENPU, CHERP, CHMP1A, CHMP4A, CHRNA5, CLDN20, CNP, CNTNAP2, COMT, COPG2, COX8C, CPAMD8, CPSF1, CPT2, CRB3, CRBN, CREB3, CREB3L4, CRNKL1, CRTAC1, CSMD2, CTBP1, CTNNA1, CTNNA3, CTPS2, CTSA, CXCL16, CXCR6, CYB561D2, CYP21A2, CYP2B6, DDIT3, DDX31, DEAF1, DEPDC4, DEPP1, DERPC, DEXI, DHX32, DIAPH2, DIS3, DKK3, DNAH17, DNAJC11, DNAJC14, DNAJC2, DNASE1, DNM1L, DNMT3A, DOCK6, DOK4, DRC9, DUS4L, DXO, EAF1, EEF1D, EIF3J, EIF4EBP3, EME1, ENDOG, ERCC1, EVC, EVI2A, EVI2B, EXOC7, F2RL2, F8A1, FAM120AOS, FAM13A, FAM13B, FAM13C, FAM161B, FANCL, FBXO44, FBXO8, FCHSD1, FERMT3, FGF2, FGF7, FIP1L1, FKRP, FMO1, FN1, FSBP, GAB1, GALK2, GANC, GFOD1, GGT1, GHITM, GIGYF2, GLOD4, GMPPB, GNAL, GNAZ, GNB1L, GNG13, GNG3, GNG5, GNL3, GNMT, GOLGA4, GPER1, GPHA2, GPN1, GPR146, GPR17, GPR171, GPR18, GPR22, GPR34, GPR52, GPR82, GPR87, GRIN3A, GTF2IRD1, H2BC12, HACL2, HASPIN, HEMK1, HEXB, HK3, HOXA4, HOXC4, HOXD8, HSCB, HSF2BP, HTR2B, HUS1B, HYI, ICAM2, IDI1, IDI2, IFNK, IFRD2, IFT74, IGFBP7, IGSF6, IL16, IL1RAPL2, IL4I1, ILF3, IMPDH1, INTS11, IPO11, IPO4, IPPK, IRF3, ITGA7, KCTD4, KHK, KHNYN, KIAA0586, KIF23, KIF24, KIF7, KIF9, KLRK1, KMT2A, KRR1, KRTAP10-4, KRTAP10-5, KRTAP10-6, KRTAP10-7, KRTAP10-8, KRTAP10-9, KRTAP12-4, LACTB2, LCORL, LCTL, LDHAL6B, LENG1, LENG9, LEPROT, LMTK1, LOXL3, LPAR6, LPCAT3, LRBA, LRFN4, LRRC17, LRRC2, LRRC41, LRRN3, LRRTM1, LST1, LTB4R2, LYPLA2, MAB21L1, MACROD1, MAGEA11, MAP3K3, MAPK7, MAPT, MBNL2, MCF2L2, MCM3AP, MCM7, MED23, MESD, MEST, MINK1, MPDU1, MPG, MRPS18A, MRPS18C, MRPS6, MSH3, MTCL2, MTIF3, MTMR9, MTREX, MYBBP1A, MYO15A, MYO19, NAA80, NAP1L5, NAPA, NCSTN, NDE1, NDUFA2, NEB, NECAB3, NELFE, NGEF, NIT1, NME7, NOL3, NOP16, NOP56, NPC1, NPHS2, NPR2, NPY5R, NR1D1, NR1I3, NR2C2AP, NRAP, NSG1, NT5DC1, NUMA1, NUP188, OMG, OPN3, OR2A4, OXCT2, P2RY11, P2RY12, P2RY13, P2RY14, PABIR1, PACRG, PAFAH1B3, PAQR4, PARP9, PCBP4, PCGF2, PDCD6, PEG3, PHYHIPL, PIERCE1, PIGH, PKD1, PKD1L1, PKN3, PLEKHH1, PLIN4, PLXDC1, PMCH, POC1B, POLDIP2, POLG, POLR1D, POLR2I, PPIE, PPIL2, PPP1R11, PPP2R3B, PPP2R5D, PRDX1, PRG4, PRKAB1, PRKAG3, PRKCZ, PRKG1, PRPF40B, PRR3, PSKH1, PSMC3IP, PSORS1C2, PTCD1, PTPN23, PTX3, PUS3, PXN, PYGB, RAB3D, RAB5A, RABEP2, RABGAP1, RAD9A, RAF1, RALGPS2, RASGRP4, RASL12, RBM12, RECQL, REXO4, RHCE, RHOBTB2, RHOF, RHOQ, RIOX1, RIOX2, RNASEH2C, RNF113A, RNF133, RNF139, RNF148, RPE, RPL10, RPL5, RPLP0, RPN2, RPTOR, RTEL1, RUFY2, S100A1, SAMD11, SARS2, SCAMP4, SDCCAG8, SDR39U1, SELENOP, SEMA4G, SERPIND1, SLA, SLA2, SLC15A3, SLC18A3, SLC23A1, SLC25A26, SLC25A32, SLC25A40, SLC26A1, SLC26A4, SLC2A13, SLC30A4, SLC35A3, SLC4A1AP, SLC7A4, SLC7A6, SLCO1A2, SMAD1, SMAP1, SNRPD3, SNW1, SNX21, SNX25, SPA17, SPACA4, SPAG17, SPATA9, SPDYA, SPESP1, SPRN, SPSB3, SRR, SSC4D, STAB1, STAG3, STAT6, STKLD1, STUB1, SUMF2, SYCP3, SYNC, SYVN1, TAB2, TAF10, TAF1C, TAF6, TAF9, TAPBPL, TASOR, TBCB, TCFL5, TESK1, TGS1, TIGD6, TIMM13, TIMP1, TIMP3, TIMP4, TMBIM1, TMC8, TMEM176A, TMEM185A, TMEM234, TMEM259, TMEM50B, TMEM54, TMEM63A, TNK1, TNS2, TOR1AIP2, TOX4, TRAF3IP3, TRIM32, TRIM37, TRIM54, TRMT112, TRPC4AP, TRPV2, TSPAN32, TSTD2, TTC16, TUBA4B, TXNDC11, UBE2K, UBE3A, UBFD1, UBR7, UCK1, VASN, WDR55, WDR6, WFDC10A, WFDC10B, WNK1, XRCC3, ZBED2, ZFYVE19, ZNF205, ZNF22, ZNF276, ZNF335, ZNF540, ZSCAN21
